Paper: PMC12122372
Source: Rummagene, which extracts columns of genes from supplementary tables. Genes are given as human symbols even where the study used another organism, and not in the table's order.

Column: 43018_2025_943_MOESM5_ESM.xlsx-Figure_4b-top; 43018_2025_943_MOESM5_ESM.xlsx-Figure_4b-bottom
Genes (14): BAP1, ELOC, KDM5C, MTOR, PBRM1, PIK3CA, PIK3R1, PTEN, SDHB, SETD2, TP53, TSC1, TSC2, VHL
